Gene lists read by software from the paper's tables and supplementary files (Rummagene). Names were converted to human gene symbols, whatever the organism studied; row order is not kept.

Genes (9): ACLY, FASN, PFKFB3, ABCA1, SLC2A1, SREBF1, HK2, ABCG1, SREBF2
Column: ijms-23-06166.nxml--qRT-PCR_Primers_for_Gene_Expression_Analysis
Caption: LXRα, LXRβ, ABCA1, ABCG1, SREBP1, SREBP2, FASN, ACLY, and TFIIB as a housekeeping gene (**Table 1**)  Primers used for the qRT-PCR analysis of mRNA expression and immunoprecipitated chromatinGeneGLUT1HK2PFKFB3LXRaLXRbABCA1ABCG1SREBP2SREBP1FASNACLYh-TFIIBqRT-PCR primers for analysis of immunoprecipitated chromatinRegionTNF promoterIL6 promoter

Paper: PMC9181299
